Source: Rummagene, which extracts columns of genes from supplementary tables. Genes are given as human symbols even where the study used another organism, and not in the table's order.

Genes (5): SCN2A SCN1A SCN5A SCN3A SCN4A
Column: kchl-12-01-1539611.nxml--Subtype
Caption: fast inactivation. However, the effects of protons on sodium channel gating is strongly subtype-dependent [24–26],(**Table 5**)  Response to acidosis among sodium channelsNav1.1Nav1.2Nav1.3Nav1.4Nav1.5

Paper: PMC6284583
